Paper: PMC9484138
Source: Rummagene, which extracts columns of genes from supplementary tables. Genes are given as human symbols even where the study used another organism, and not in the table's order.

Column: 12885_2022_10079_MOESM5_ESM.xlsx-Sheet1-Supplementary_Table_3_Amplification_and_deletion_of_the_49_human_proteasome_gene_family_members_in_breast_cancer
Caption: from 229 breast invasive carcinomas. Mutation signatures for the PSM genes were determined for 2**3**  Additional file 5: Supplementary Table 3. Amplification and deletion of the 49 human proteasome gene family members in breast cancer
Genes (38): PSMA1, PSMA2, PSMA3, PSMA4, PSMA6, PSMA7, PSMA8, PSMB1, PSMB10, PSMB2, PSMB3, PSMB4, PSMB5, PSMB6, PSMC1, PSMC2, PSMC3, PSMC3IP, PSMC4, PSMC6, PSMD1, PSMD10, PSMD11, PSMD13, PSMD2, PSMD3, PSMD4, PSMD5, PSMD6, PSMD7, PSMD8, PSMD9, PSME1, PSME3, PSME4, PSMF1, PSMG1, PSMG3

Column: 12885_2022_10079_MOESM3_ESM.xlsx-Sheet1-Supplementary_Table_1_Amplification_of_the_49_human_proteasome_gene_family_members; 12885_2022_Article_10079.nxml--Gene_symbol_and_full_name; 12885_2022_10079_MOESM6_ESM.xlsx-Supplementary_Table_4-Supplementary_Table_4_Mutations_in_the_49_PSM_genes_across_TCGA_samples; 12885_2022_10079_MOESM7_ESM.xlsx-Blad1-Supplementary_Table_5_External_validation_of_survival_analysis_Overall_survival_OS_for_the_49_human_proteasome_gene_family_members
Caption: A comprehensive genomic and transcriptomic analysis of the PSM gene family (Table **1**)  Additional file 3: Supplementary Table 1. Amplification of the 49 human proteasome gene family members
Genes (49): PSMA1, PSMA2, PSMA3, PSMA4, PSMA5, PSMA6, PSMA7, PSMA8, PSMB1, PSMB10, PSMB11, PSMB2, PSMB3, PSMB4, PSMB5, PSMB6, PSMB7, PSMB8, PSMB9, PSMC1, PSMC2, PSMC3, PSMC3IP, PSMC4, PSMC5, PSMC6, PSMD1, PSMD10, PSMD11, PSMD12, PSMD13, PSMD14, PSMD2, PSMD3, PSMD4, PSMD5, PSMD6, PSMD7, PSMD8, PSMD9, PSME1, PSME2, PSME3, PSME4, PSMF1, PSMG1, PSMG2, PSMG3, PSMG4

Column: 12885_2022_10079_MOESM3_ESM.xlsx-Sheet1-Unnamed_8
Caption: A comprehensive genomic and transcriptomic analysis of the PSM gene family (Table **1**)  Additional file 3: Supplementary Table 1. Amplification of the 49 human proteasome gene family members
Genes (13): ARHGAP5, BRCA1, CD79B, CDK5RAP2, CUX1, HJURP, KLHL6, NFKBIA, PPP6C, RRAS2, STAT3, TEX13A, ZC3H12A
